Paper: PMC8778188
Source: Rummagene, which extracts columns of genes from supplementary tables. Genes are given as human symbols even where the study used another organism, and not in the table's order.

Column: molecules-27-00439.nxml--Target_Protein
Caption: synergistic effect in the biological network, the network characteristic analysis values are shown in **Table 7**  Network features of part nodes in the D-T network in EGbALBSOD2MAPK1HSPA4NQO1G6PDGSTK1KEAP1CAT
Genes (22): SOD2, MTOR, LPAR1, PRDX5, GSTK1, AKT1, GSR, SOD1, PTGS2, HMOX1, TXN, BCL2, ALB, MPO, NQO1, CAT, MAPK14, MAPK1, MAPK8, GCLC, G6PD, KEAP1

Column: molecules-27-00439.nxml--Node
Genes (9): CAT, ALB, MAPK1, HSPA4, SOD2, GSTK1, KEAP1, G6PD, NQO1
